Paper: PMC4754787
Gene lists read by software from the paper's tables and supplementary files (Rummagene). Names were converted to human gene symbols, whatever the organism studied; row order is not kept.

Column: NIHMS690111-supplement-5.xlsx-CD34_OK_log2fc_0_5-gene_id
Genes (659): ABHD14A-ACY1 ACER2 ACKR1 ADAMTS4 ADSS1 AFAP1L1 AFG1L AIFM3 AKAP6 AKR7L ALDH3B2 ANGPT2 ANKEF1 ANO10 APOA1 APOBEC3A AQP8 AQP9 AREG ARHGAP20 ARHGAP6 ARHGDIG ARL4A ARL5B ARMH4 ASB12 ATP6V0A4 AURKA B3GNT3 B9D1 BAMBI BCAR3 BCL2A1 BCL2L11 BDNF BEX5 BHLHE23 BIRC3 BLOC1S1 BMX BORCS8-MEF2B BST1 BTG2 C17orf58 C19orf73 C1orf53 C22orf15 C2orf15 C5AR1 C6orf136 C8orf44-SGK3 C9orf50 CA2 CA3 CA4 CAMK2N2 CAND2 CAPSL CARD16 CASS4 CBY3 CC2D2B CCDC121 CCDC152 CCDC30 CCL19 CCL2 CCL20 CCL28 CCL3 CCL4 CCNJL CCR4 CCRL2 CD1C CD248 CD274 CD36 CD3E CD69 CD83 CDC25C CDC42EP4 CDCA3 CDCA8 CDH26 CDKN1A CEACAM1 CENPA CENPM CENPW CEP112 CERS1 CFAP20DC CHI3L2 CHN1 CHRDL1 CHRM4 CHRNA9 CHST8 CLC CLCN4 CLDN11 CLDN3 CLEC10A CLEC12B CLEC1B CLEC4E CLEC4G CLEC7A CLIC1 CLTRN CNFN CNGA1 CNMD CNN1 CNNM1 CNRIP1 COL14A1 COL5A2 COXFA4L3 CPB1 CPVL CRABP1 CREM CRYM CSF2 CSN1S1 CST7 CTH CTSH CWC27 CXCL10 CXCL12 CXCL14 CXCL2 CXCL3 CXCL5 CXCL8 CXCR4 CXCR5 CXorf65 CYBB CYP2J2 CYSLTR1 DAPK2 DDIT4 DENND2D DEPDC4 DGAT2 DHCR7 DHRS9 DIRAS3 DNAAF4 DNAJB1 DNASE1L3 DOC2B DPEP3 DPP10 DPPA2 DSC2 DUOXA2 DUSP2 DUSP4 DYNLRB2 DYSF ECE2 ECRG4 EEF1AKMT1 EFCAB11 EFNB2 EGR3 EIF5AL1 ELAVL4 ELL3 ELOVL3 EPB41L1 EPS8L2 ESCO2 ETV3 ETV5 EXT1 F3 F8 FAM47E FBLL1 FBP1 FCER1A FCN3 FEZ1 FFAR2 FGF16 FGF8 FGF9 FGFBP2 FGFR2 FNDC10 FOLR3 FOS FOSB FOSL1 FOSL2 FOXA1 FPR1 FPR2 FRY FSCN3 FSIP1 FTH1 FZD1 FZD9 G0S2 GALK1 GALNT3 GALR2 GAREM1 GARNL3 GAS2L3 GBP1 GDF10 GDF7 GEM GFI1B GFRA3 GGTA1 GIPC3 GJA4 GLYATL1 GNLY GOLGA6L7 GPA33 GPHRB GPR137C GPR141 GPR160 GPR183 GPR27 GPR75-ASB3 GPR84 GPRASP2 GPSM3 GRAP2 GRHL1 GSDME GSTM5 GTSE1 GXYLT2 GYPB GYPE GZMB H1-3 H2AC16 H2AC21 H2AC4 H2AC7 H2BC14 H2BC3 H3C2 H4C1 H4C16 H4C2 H4C3 H4C6 HAS1 HBD HBQ1 HCST HEATR4 HEMGN HID1 HLA-C HLA-DQA1 HMGB3 HOGA1 HOMER1 HOMER2 HOXB7 HPCAL4 HPF1 HRCT1 HS1BP3 HS3ST3B1 HSD17B13 HSD17B14 HSF2BP HSPA1A HSPA1B HUS1B HYPK ID1 IFIT2 IFNB1 IFNL3 IGFBP5 IGLL5 IL10 IL1A IL1B IL1R1 IL1RN IL21R IL33 IL5RA IL6 INPP5J INSIG1 INSL3 IQCH IRAK1BP1 IRF4 IRF6 IRGM ISG15 ITGB8 ITPKA JAG1 JAZF1 JCHAIN JOSD1 JUNB JUND KCNC4 KCNE5 KCNIP3 KCNK12 KCTD19 KDR KIF13A KIF4A KISS1 KLHL32 KLRG1 KMO KRABD1 LAMB3 LBH LCA5L LDB2 LDLR LDLRAD3 LGALS9C LGALSL LILRA4 LILRB4 LIN28B LIN7A LIPC LIPN LNP1 LONRF3 LRRC4C LTBP1 LXN LY6K MADCAM1 MAGI2 MB21D2 MBD5 MCF2L2 MCOLN2 MDFI MEAK7 METRNL METTL1 MFSD2A MGST3 MIPEP MLNR MMP15 MMP17 MMP9 MOB3B MS4A14 MS4A3 MS4A4A MSANTD3-TMEFF1 MSX1 MTA3 MTMR11 MXRA7 MYL9 MYOM1 NAMPT NCR3LG1 NEDD9 NEFH NEFM NEIL3 NEXN NFIA NFKBIA NGFR NINJ1 NINJ2 NIPAL4 NKD1 NKX3-1 NKX6-3 NLGN1 NLRP3 NME1-NME2 NME5 NMU NOS3 NQO2 NR4A1 NR4A2 NR4A3 NRARP NRM NRP2 NUDT14 OAS1 OASL OLR1 OMD OR1L8 OR2AK2 OR2L13 OR2L2 OR2W3 OR3A2 OR52N4 OR7D2 OSM P2RY13 P2RY14 PACRG PAFAH1B3 PAK6 PCDH8 PCDH9 PDE10A PDE3A PDE4B PDLIM3 PDLIM4 PF4 PGLYRP1 PHACTR1 PHETA2 PI3 PIMREG PLAUR PLEKHB1 PLGRKT PLIN2 PLS1 PMEPA1 PMP22 POLR1H PPAN-P2RY11 PPBP PPFIBP2 PPIC PPP1R3C PRCD PRDX5 PRH1 PRKG2 PRMT9 PRR19 PRRG2 PRSS3 PRTG PSCA PSMB8 PSRC1 PTGES3L-AARSD1 PTGS2 PTHLH PTTG1 PTX3 PXYLP1 QRFP RAB20 RAB3A RAB3C RAB40A RAD51 RAD9B RAPGEF5 RASAL2 RASL10B RASL11B RBAK-RBAKDN RBPMS2 REN REP15 RETN RHAG RHCE RHOD RHOXF1 RLN3 RNASE1 RNASE3 RNASE6 RND3 RNF122 ROR2 RPA4 RPL21 RPS27 RPS29 RRM2 RSPO3 RTN2 RXFP1 S100A16 S100B SACK1F SCARA3 SCLY SDC4 SERPINB2 SFMBT1 SGMS2 SH3RF3 SHISA2 SIGLEC15 SIK1 SIRPB1 SIRPB2 SIRT4 SKAP1 SKOR1 SLAMF1 SLAMF6 SLC16A2 SLC27A6 SLC29A4 SLC2A12 SLC2A3 SLC35G1 SLC7A2 SLC7A3 SLC7A7 SLX4IP SMAGP SMCO4 SMIM1 SNAP25 SNPH SNX7 SOD2 SOX17 SP6 SPA17 SPACA9 SPATA17 SPATA45 SPINK4 SPMIP7 SPRY4 ST6GALNAC2 ST6GALNAC3 STAC STARD13 STEAP1 STPG3 SUGCT SULT1A2 SVOPL SYCE1 SYNM SYT4 TAC1 TAMALIN TAS2R5 TBC1D8B TBX20 TCEAL7 TCL1A TCN2 TEAD3 TEK TEX12 TGFBR3 THBS1 THNSL2 TIAM1 TIFAB TIMP1 TLR3 TLR4 TMCC2 TMEM116 TMEM150C TMEM158 TMEM256 TMEM278 TMEM31 TMEM52 TMEM54 TMEM63C TMSB15A TMT1B TNFAIP6 TNFAIP8L2-SCNM1 TNFRSF19 TNFRSF1B TNFRSF8 TNFRSF9 TNFSF15 TOMM7 TP53AIP1 TPH1 TREML1 TREML4 TRERF1 TRH TROAP TSLIG1 TSPAN15 TSPAN16 TSPAN5 TTC22 TTC36 TUBAL3 TXNRD3 TYROBP UACA UBE2QL1 UCP3 UEVLD UFSP1 UGCG UGT3A2 ULBP1 ULBP3 UNC5B UQCC5 USHBP1 VCAM1 VCAN VCF2 VEGFA VPS37B VSTM1 WDR46 WFIKKN1 WIPF3 XK XPNPEP2 ZBTB20 ZDHHC15 ZFP36 ZNF165 ZNF177 ZNF20 ZNF222 ZNF331 ZNF385D ZNF438 ZNF487 ZNF697 ZNG1E ZSCAN23

Column: NIHMS690111-supplement-5.xlsx-CD34_OK_log2fc_-0_5-gene_id
Genes (522): ABCB5 ABO ACAP3 ACCS ACR ACTA1 ADAT2 ADORA2B AGER AHRR AIPL1 AIRE AK8 AKR1C2 AKR7A3 ALAS2 ALDH8A1 AMH AMIGO1 AMN AMY2B ANGPTL4 ANKRD23 ANKRD65 ANKS1B ANO7 ANO9 APC2 APLP1 APOBEC3H AQP11 ARGLU1 ARHGAP27 ARHGAP8 ARHGEF16 ARMC12 ARPC4-TTLL3 ARRDC5 AS3MT ASB16 ASIC3 ASIP ATAT1 ATCAY ATP13A4 ATP5MGL ATP8B3 AVPR2 BAGE BAIAP3 BCO2 BICDL1 BLK BMP8A BNIPL C16orf96 C1QB C1QTNF1 C1QTNF12 C1QTNF6 C1orf210 C20orf203 C20orf204 C2orf81 C5AR2 C8G CA9 CACNA1F CALML6 CAMKV CAPS CARMIL3 CARNS1 CATSPER2 CATSPERG CCBE1 CCDC116 CCDC154 CCDC17 CCDC180 CCDC183 CCDC200 CCDC39 CCDC40 CCDC51 CCDC78 CCL14 CCNP CCZ1 CD3G CD70 CDHR5 CDK11A CDO1 CEACAM19 CEBPE CELF6 CEP15 CES4A CFAP141 CFAP46 CFAP57 CFAP73 CILP2 CIMIP2C CLDN22 CLDN9 CLIC3 CNIH2 COL7A1 COLEC11 COPZ2 CORO6 CPAMD8 CPNE5 CPNE7 CPNE9 CRACR2B CSAD CTRC CTSV CUEDC1 CYP1A2 CYP2D6 CYP2D7 CYP2W1 D2HGDH DBNDD1 DCDC2B DCN DCST2 DENND10 DHDH DLGAP2 DLK2 DNAAF19 DNAAF8 DNAI7 DNAJB13 DNASE1L2 DNMT3L DPEP1 DPF1 DRC2 DRD4 DUSP18 DYDC1 DYNLT2 DYNLT4 ECM1 EID2B ELAVL3 EMP2 ENDOU ENPP5 ENTPD2 ENTPD8 EPB42 F2RL3 FAM133B FAM161A FAM167B FAM184B FAM186B FAM90A1 FCRL1 FGF17 FIGNL2 FLRT1 FNDC11 FNTB FOXH1 FREY1 FSBP FUT2 GABRR2 GAD1 GAL GAL3ST2 GAL3ST4 GAPDHS GCNT7 GDF1 GGN GGT1 GH1 GJD4 GLI1 GLS2 GNG3 GNMT GOLGA8A GOLGA8B GP6 GPBAR1 GPR135 GPR150 GPT GPX2 GRID2IP GRIN3B GRTP1 GSDMB H1-6 H3-3A H3C11 H3C12 H3C6 H3C8 H4C11 H4C12 H4C13 H4C9 HAVCR1 HBA2 HES7 HGFAC HIPK4 HLA-DRB1 HLA-F HMHB1 HMOX1 HOXA11 HSD17B2 HSD17B6 HSD17B8 HSF4 HSPA12B HSPB8 HSPE1-MOB4 ICAM5 IDUA IFT70A IL13 IL20RB INCA1 INHA INHBE INMT IRX2 ITGA7 ITIH4 IZUMO4 JAG2 JMJD7-PLA2G4B JRKL KAT2A KDELR3 KIAA1614 KIFC2 KIRREL2 KISS1R KLB KLHL35 KLK14 KLRD1 KLRG2 KREMEN2 KRTAP5-9 L3MBTL1 LDHAL6A LENG8 LGALS4 LINGO3 LIPT2 LRRC46 LSMEM2 LYG1 MAMDC4 MAMSTR MAP1LC3C MAPK15 MARVELD3 MATCAP1 MCMDC2 MEF2B MEIG1 METTL27 MIA MOCS1 MRAP2 MRGPRX3 MS4A1 MSH5 MSMB MST1 MTFR2 MUSTN1 MXRA8 MYBPC3 MYH7B MYLK4 MYO15B NAT8 NCR2 NDFIP2 NEIL1 NMRK2 NOVA2 NRN1L NRTN NT5E NTN3 NTN5 NXNL2 ODAPH OGT OPN1SW P4HA2 PAPLN PAQR6 PARD6G PAX6 PBLD PBX4 PCDHB15 PCDHGC3 PCED1A PDCD1 PDE4C PDZK1IP1 PEAK3 PFN4 PGBDF PGGHG PHGR1 PHOSPHO1 PHOSPHO2-KLHL23 PIERCE1 PIP5KL1 PLAC8L1 PLIN4 PLXNA1 PMFBP1 PNISR PNPLA1 POC1B-GALNT4 PPIAL4G PPP1R14D PPP1R27 PPP1R36 PPP1R3E PPT2 PRAP1 PRELID3A PRG3 PRICKLE4 PRKCG PROC PROM2 PROSER3 PRRC2A PRRT4 PRSS2 PRSS53 PTCD1 PURG PVALB PVRIG PXMP4 RAB34 RAB39A RADX RAPSN RBM44 RBP2 RCN3 RDH5 RDM1 RGS11 RGS13 RHBDL1 RIC3 RNF212 RNF223 RNF224 RNPC3 RPL10L RPSA2 RSKR RSPH4A RUBCNL RXFP4 SACK1E SAP25 SAXO4 SBSPON SCARF2 SCML1 SCN11A SCUBE1 SDCBP2 SEC31B SEMA3B SEMA4G SERHL2 SFN SH3GL2 SHE SIGLEC16 SIT1 SLC10A1 SLC16A13 SLC16A8 SLC23A1 SLC25A18 SLC25A34 SLC26A1 SLC30A3 SLC34A3 SLC35G2 SLC51A SLC7A9 SLC9A3 SLC9A5 SMIM35 SMIM5 SNED1 SNX32 SOAT2 SOFU1 SPACA4 SPACA6 SPATA25 SPATA31G1 SPATA9 SPC24 SPDYE1 SPDYE5 SPIRE2 SPRED3 ST20-MTHFS STIMATE-MUSTN1 STRIP2 SUGP2 SUMO4 SYNE4 TAC4 TACSTD2 TAL2 TAP1 TAS1R3 TAS2R19 TAS2R4 TCAP TEKTIP1 TEX14 TEX22 TEX29 TGFBR3L TICAM2 TIPE3 TLCD2 TLCD4-RWDD3 TMC4 TMEFF1 TMEM175 TMEM177 TMEM178A TMEM190 TMEM221 TMEM240 TMEM259 TMEM52B TMOD4 TMPRSS5 TMPRSS9 TNFRSF13C TNFRSF6B TOGARAM2 TPBG TPM2 TRIM72 TRIM73 TSACC TSPO2 TSPOAP1 TSSK3 TSSK6 TTC14 TTLL13 TULP2 UBXN8 UCN UPK3B UQCRHL URAD USP50 USP6 VAMP1 VEGFC VHLL VMAC VN1R1 VN1R2 WASF3 WDR90 WDR97 WFDC2 WNT9A WTIP XKR9 YJEFN3 YTHDC1 ZBP1 ZNF404 ZNF418 ZNF449 ZNF540 ZNF565 ZNF573 ZNF594 ZNF599 ZNF695 ZNF696 ZNF780B ZNF785 ZNF816-ZNF321P ZNF83 ZNF98 ZNG1F ZSCAN1

Column: NIHMS690111-supplement-5.xlsx-U937_OK_log2fc_0_5-gene_id
Genes (375): ABHD14A-ACY1 ABHD3 ABHD6 ADPRM AK9 ALKBH2 ALKBH6 ALKBH8 AMN1 ANKHD1-EIF4EBP3 APOBEC3G APOL2 APOM ARHGEF39 ARL4C ARMC9 ARPC4-TTLL3 ARRDC3 ASPHD2 ATE1 ATF3 ATF4 ATP1B1 ATP5MF-PTCD1 ATP8B3 AVPI1 B4GALNT3 B9D1 BBS7 BCL2A1 BHLHA9 BICDL1 BKGD BNIP3 BSPRY BTN2A1 BTN3A1 C12orf76 C17orf58 C6orf52 CA11 CAMK1D CASP1 CASP7 CBY1 CCL2 CD300A CD36 CD38 CD48 CD52 CD68 CDK3 CDKL1 CEBPB CFAP119 CGRRF1 CHAC1 CHURC1-FNTB CIB2 CIB3 CLEC12B CLYBL CMTM8 CNKSR3 CNPY4 COG1 COPRS CREM CTNND1 CXCL8 DCP1B DDIT3 DDIT4 DEDD2 DEFB1 DENND2D DEPDC4 DHRS11 DHX8 DMAC2L DNAJB1 DNAJB4 DNAJC1 DNASE2 DPCD DRG2 DUSP1 DUSP16 DUSP6 EEF1AKMT1 EMP1 ENO3 ENTPD7 EXO5 EZH1 FADD FAM50A FBXL13 FBXO7 FBXO8 FBXW4 FCAR FCER2 FCGR1A FER FGR FOS FOSB GAB2 GALNT4 GALT GBGT1 GCH1 GDPD1 GMEB1 GMFG GNMT GPR183 GREB1 H1-6 H4C2 H4C8 HARBI1 HBEGF HCFC2 HERPUD1 HGF HHAT HLA-DRB5 HOXA9 HPD HRH1 HSPA1A HSPA1B HSPA6 ICAM2 IDI2 IFFO1 IFT20 IFT38 IFT43 IGFBP6 IGIP IL10RA IL17D IL23A IMMP2L ING4 INKA2 IQCJ-SCHIP1 ITFG2 JUN KATNAL2 KCTD2 KIF27 KIFAP3 KIN KLF10 KRABD4 KRABD5 LAX1 LDAF1 LIN52 LIN9 LMAN2L LMF1 LRRC70 LST1 LY9 LYG2 MAGEH1 MAP1LC3C MAP3K8 MBIP MCCD1 MCEMP1 MED8 MERTK MICA MIEN1 MINDY1 MISO1 MMD MOB3C MOK MORN1 MSMP MYL5 NAT9 NBPF1 NBPF15 NCF1 NDUFAF4 NEIL3 NFATC1 NFE2 NFIL3 NFKBID NIT1 NKG7 NLRC4 NME6 NMNAT1 NR6A1 NRG4 NRP1 NUDT13 NUDT14 NUP85 OASL ORMDL2 OSBPL11 OSCAR OSM PBX3 PCDHGB2 PCGF1 PCGF2 PCOLCE2 PDE4B PECR PEX7 PGAP3 PHAF1 PHLDA1 PHOSPHO2 PHTF1 PIAS1 PIERCE1 PJA1 PKIB PLA2G2C PLAAT4 PLAU PLD2 PLEKHA8 PLIN2 PMF1-BGLAP PNPLA1 POFUT2 POLR3D PPARA PPIE PPIH PPIL6 PPM1D PPP1R15A PRADC1 PRDM1 PRELID3A PRPSAP2 PRR5 PRXL2A RAB4B RAVER2 RBBP9 RBX1 RETREG3 RGS1 RHEBL1 RHOU RNF41 RP9 RPL37A RPS29 RPSA2 RRM2 RRN3 RRP8 RYBP S100A8 S100P SAMSN1 SAMTOR SANBR SAT2 SCAPER SCPEP1 SDHAF4 SERPINB2 SESN2 SETD3 SH2B2 SHISA2 SHMT1 SIRPB1 SLC22A4 SLC22A5 SLC25A20 SLC2A13 SLC2A3 SLC38A6 SLC67A1 SLFN12 SMCO4 SMG6 SMIM26 SMPDL3A SNURF SOCS3 SOCS7 SPIDR STARD10 STX3 STXBP4 SULT1A1 TAF10 TAGAP TATDN3 TBC1D16 TBC1D7 TCEANC TCTN1 TEP1 TGIF2-RAB5IF THAP2 TIPARP TLCD1 TMC5 TMEM141 TMEM175 TMEM182 TMEM186 TMEM258 TMEM273 TMEM45A TMEM51 TMEM67 TMEM81 TP53 TRIM16 TRIM39-RPP21 TRIM52 TRIP10 TSC22D3 TSPYL2 TTC5 TTC9C TTLL4 TUBB2A TUBE1 TVP23B UBB UBE2F UGCG USP18 VEGFA VIT WDR44 WDR45 WDR54 WDR91 WIPI1 WWOX YIPF1 ZBED8 ZBTB25 ZBTB34 ZFAND2A ZFAND4 ZNF2 ZNF211 ZNF337 ZNF419 ZNF485 ZNF530 ZNF547 ZNF554 ZNF597 ZNF627 ZNF74 ZNF79 ZNF821 ZSCAN31

Column: NIHMS690111-supplement-5.xlsx-U937_OK_log2fc_-0_5-gene_id
Genes (754): ABCA3 ABCB8 ABCD1 ABCD4 ABHD17A ABRAXAS1 ACD ACP2 ACSS1 ACYP1 ADCY9 ADGRL1 ADM5 ADRB2 AFF1 AGPAT2 AGRN AKAP7 AKIRIN2 AKT1S1 ALG13 ALKBH7 AMDHD2 ANKRA2 ANKRD11 ANKRD12 ANKRD16 ANKRD30BL ANKRD39 ANTKMT AP5Z1 APBA3 APOBEC3C APOBR APRT ARAF ARG2 ARHGAP11B ARHGAP45 ARHGDIA ARHGEF1 ARHGEF10L ARHGEF18 ARID3A ARID5A ARMC5 ASPHD1 ATAD3A ATAD3B ATG10 ATG2A ATIC ATP13A2 ATP5F1D ATP6V0C ATXN1 ATXN2 ATXN2L ATXN7L2 AURKAIP1 AZU1 B3GAT2 B3GAT3 B4GALT7 BAD BBC3 BBLN BCL2 BCL2L12 BCL7C BLOC1S4 BMP8B BOP1 BORCS6 BRAT1 BRD3 BRICD5 BTBD2 C10orf95 C11orf21 C12orf57 C12orf60 C19orf25 C19orf38 C1orf159 C1orf198 C1orf53 C20orf96 C21orf58 CA13 CABCOCO1 CABLES2 CALHM2 CAMK2N2 CAPN12 CAPN15 CARD9 CASKIN1 CCDC124 CCDC61 CCDC85B CCDC86 CCDC88B CCDC97 CCNQ CD200R1 CDK20 CDK5R1 CDPF1 CDT1 CENPB CENPM CENPS-CORT CFAP410 CFD CHAMP1 CHCHD10 CHERP CHKB CHLSN CHPF CHST12 CHST14 CHTF18 CIC CISH CITED4 CKB CLCN7 CLIP2 CLN3 CMIP COL4A2 COL9A2 COMMD3-BMI1 COMTD1 COPE COQ4 CORO1A CORO7 COX8C CPNE8 CPSF1 CPTP CREBBP CRIP1 CSKMT CSNK1G2 CSRNP1 CST3 CTU2 CXXC5 CYB5R3 CYTL1 D2HGDH DBP DCBLD1 DCHS2 DDAH2 DECR2 DGCR6 DGCR6L DGKQ DIPK1B DLEU7 DLX1 DNAAF5 DNAJC30 DNAJC4 DND1 DNLZ DNMT3A DNPH1 DOC2A DOHH DOK3 DOLPP1 DOT1L DPM3 DPP7 DUS3L DUSP7 DVL1 DYNLT2B E4F1 EID2B ELANE ELOB ENDOG ENDOV ENG ENKD1 EP300 EP400 EPHB6 EPN1 ERCC6 EXOSC3 EXOSC4 EXOSC5 F12 FAAH FAAP100 FAM110D FAM133B FAM151A FAM174A FAM174C FAM180B FAM185A FAM193B FAM241A FAM43A FANCF FASN FBRS FBRSL1 FBXL18 FBXL6 FBXO46 FBXW5 FBXW9 FCGRT FCHO1 FCRLB FES FEV FGFBP3 FHOD1 FKBP3 FKBP8 FLRT1 FLYWCH1 FNDC10 FNTB FOXP4 FRAT1 FTCDNL1 FUOM FURIN FUS FZD2 GADD45B GADD45GIP1 GALK1 GAMT GATAD2A GCAT GIGYF1 GK5 GLI4 GLYCTK GMIP GNB1L GNG5 GPAA1 GPR132 GPR75-ASB3 GPRC5C GUK1 H1-10 H1-4 H2AC25 H2AX H3C13 H4C11 H4C12 H4C9 HAGHL HCFC1 HCFC1R1 HDAC4 HES6 HEXD HEXIM1 HGH1 HK3 HLA-DMA HLX HNRNPD HOOK2 HOXA5 HOXC4 HPRT1 HRAS HRH2 HSPB1 HYAL3 IBA57 ID1 IFT140 IGFBP2 IGSF8 INAFM1 INKA1 INO80B INO80D INO80E INTS1 IRF2BPL IRX3 ISG15 ITPKA ITPKB JUNB KANK2 KATNB1 KCNN2 KCTD1 KCTD13 KDM8 KIAA1958 KIF18B KLF16 KLHL22 KLHL25 KLHL26 KREMEN2 LAIR2 LENG8 LENG9 LFNG LIG4 LIMK1 LMF2 LMNA LPAR2 LRCH3 LRCH4 LRFN4 LRP3 LRP5 LRRC24 LRRC45 LRRC61 LSM10 LTBP4 LY6G5B LYL1 LZTS2 MAFK MANBAL MAP1LC3B MAP1S MAP2K5 MAP3K11 MAP6D1 MAPK8IP3 MARCKSL1 MB21D2 MBD3 MCRIP1 MCRIP2 MDP1 MECP2 MED16 MED27 MEF2D MEGF8 METRNL MFSD12 MGRN1 MIB2 MICALL2 MID1IP1 MIF MIIP MLLT1 MLLT10 MLXIP MOSPD3 MPG MPND MPST MROH1 MROH6 MRPL4 MRPL41 MRPL43 MRPL55 MRTFA MSRB1 MT2A MTCL2 MVD MYD88 MYLIP MZF1 MZT2A MZT2B NAA60 NACC1 NACC2 NAF1 NAPRT NBEAL2 NCLN NCOR2 NDOR1 NDUFA11 NDUFB7 NDUFS7 NDUFS8 NECAB3 NELFA NFIC NICOL1 NIPSNAP3B NLRP12 NME3 NOC4L NOG NOTCH1 NOTCH3 NPB NPEPL1 NPRL3 NR1H2 NR2F6 NRGN NRROS NTHL1 NUBP2 NUDT22 NUDT8 OAZ3 OGFR OLIG1 ORAI1 OSBPL2 OSBPL5 OXLD1 P2RY6 PAK4 PAQR6 PARP10 PCDHB2 PCNT PCNX3 PCP2 PDE6G PDLIM2 PDLIM7 PEX16 PFKL PGBD4 PGP PHETA1 PHOSPHO2-KLHL23 PHRF1 PIAS3 PIEZO1 PIF1 PIGG PIGL PIH1D2 PIK3IP1 PILRB PIM3 PIN1 PIP5K1B PITPNM1 PITX1 PKD1 PKMYT1 PLA2G15 PLEC PLXNA1 PLXNB2 PML PNKP PNPLA2 PNRC1 POC1B-GALNT4 POLD1 POLM POLR2L POM121C PPAN PPAN-P2RY11 PPDPF PPFIA3 PPP1R12C PPP1R16A PPP1R37 PPP2R5E PPP6R1 PRAM1 PRDM15 PRKACA PRKAG2 PRMT2IP PRR14 PRR19 PRR22 PRRT4 PTGER4 PTOV1 PTPRU PXN RAB11B RAB26 RAB40C RABEP2 RAC2 RAD9A RASSF7 RAVER1 RBKS RBM14-RBM4 RBM38 RBM43 RECQL4 REEP4 RELL2 REX1BD REXO1 RFX7 RFXAP RGL4 RGS14 RGS19 RHBDD3 RHOT2 RNASE4 RNF44 RNH1 RNPEPL1 RPL21 RPL36 RPLP1 RPP21 RPS16 RPS28 RPUSD1 RTEL1 RTN4R RTN4RL2 RUMY1 RXRA S100A9 S1PR4 SAC3D1 SACK1F SAMD13 SAPCD2 SBF1 SBNO2 SCAF1 SCAMP4 SCAND1 SCRIB SDF2L1 SDS SEC16A SELENOO SERINC2 SERPINB10 SETD1A SETD1B SF3A2 SFXN5 SGTA SH2D2A SH3GL1 SH3RF3 SHISA9 SHKBP1 SIGIRR SIGLEC7 SIK1 SIPA1L3 SIRT6 SIVA1 SKI SLC12A9 SLC16A3 SLC17A9 SLC18A2 SLC19A1 SLC25A22 SLC25A25 SLC33A2 SLC35A2 SLC36A4 SLC39A13 SLC39A4 SLC66A1 SLC66A2 SLC66A3 SLC75A1 SLC9A1 SLCO4A1 SMAD6 SMARCB1 SMG7 SMTN SNAPC4 SNX15 SNX8 SOX12 SPACA9 SPATA24 SPATA2L SPATC1L SPHK1 SPHK2 SPI1 SPMIP6 SPNS3 SPSB2 SPSB3 SRCAP SREBF1 SRM SRRM2 SSNA1 ST6GALNAC4 STAP1 STARD8 STRN4 STX16 SURF6 SYTL1 TACC3 TAF1C TAS2R14 TBKBP1 TBL3 TCF3 TCIRG1 TEDC1 TEF TELO2 TEPSIN TERT TEX101 TFEB TGFB1 THAP7 THEM6 TICRR TIGD5 TIMP1 TLNRD1 TM2D1 TMED7-TICAM2 TMEM160 TMEM161A TMEM201 TMEM217 TMEM38A TMEM86B TMEM91 TMUB1 TNK2 TNRC18 TOB1 TOLLIP TONSL TOR4A TP53INP2 TPP1 TPRN TPSAB1 TRABD TRAPPC14 TRAPPC5 TRAPPC6A TREM2 TREX1 TRIM56 TRMT2A TRMT61A TRPM2 TSC22D2 TSC22D4 TSHZ1 TSPO TTLL3 TTYH3 TUBB3 TYROBP UBALD1 UBE2B UBE3B UBTD1 UCP2 ULK1 UNC13D UNKL UPP1 UQCC3 UQCC4 USB1 USP20 USP27X VAMP5 VAV2 VPS37B VPS37C WDR24 WDR4 WDR83 WDR90 WHR1 WIZ WNT6 WRAP73 XAB2 XYLT2 YDJC YJU2B ZBED3 ZBTB12 ZBTB45 ZBTB5 ZBTB7A ZC3H12C ZC3H3 ZCCHC2 ZDHHC12 ZDHHC24 ZFP36 ZFP36L2 ZFP64 ZFP69B ZFPL1 ZFTA ZGPAT ZMIZ1 ZMYM5 ZMYND19 ZNF282 ZNF345 ZNF362 ZNF417 ZNF513 ZNF517 ZNF524 ZNF577 ZNF579 ZNF598 ZNF668 ZNF688 ZNF707 ZNF771 ZNF777 ZNF787 ZNF808 ZNHIT2 ZNRD2 ZSWIM8 ZYX

Column: NIHMS690111-supplement-5.xlsx-overlap_up-regulated-gene
Genes (35): ABHD14A-ACY1 B9D1 BCL2A1 C17orf58 CCL2 CD36 CLEC12B CREM CXCL8 DDIT4 DENND2D DEPDC4 DNAJB1 EEF1AKMT1 FOS FOSB GPR183 H4C2 HSPA1A HSPA1B NEIL3 NUDT14 OASL OSM PDE4B PLIN2 RPS29 RRM2 SERPINB2 SHISA2 SIRPB1 SLC2A3 SMCO4 UGCG VEGFA

Column: NIHMS690111-supplement-4.xlsx-Sheet1-Unnamed_3
Genes (37): ACTA1 ACTN2 APOE ARF1 ASPN C6 CHRNG CLU COL1A2 CYP51A1 DYNC2I2 ELOVL7 FADS2 FBP1 FN1 FOSL2 HMGCS1 IDH1 INSIG1 JUNB KRT15 KRT17 KRT8 MMP9 MOGAT1 MSMO1 MVP NSFL1C RHCG RPL13 SCEL SLC25A5 SNRNP70 SOCS3 THBS3 TTN UPB1
